Paper: PMC8149944
Gene lists read by software from the paper's tables and supplementary files (Rummagene). Names were converted to human gene symbols, whatever the organism studied; row order is not kept.

Column: fped-09-641397.nxml--Gene
Caption: in this girl revealed a rare heterozygous missense variant p.R101W in the PROK2 gene (**Table 2**)  Variants in genes associated with both non-syndromic and syndromic HH identified in 9 girls with ovarian cystPNPLA6SEMA3ATACR3PROK2KDM6AKMT2DOFD1GNRH1GNRHRGLI3INSRCHD7CDONRNF216PROKR2LEPR
Genes (16): GNRH1 SEMA3A CHD7 KMT2D KDM6A LEPR GNRHR GLI3 PROKR2 CDON PNPLA6 INSR RNF216 OFD1 TACR3 PROK2
